Source: Rummagene, which extracts columns of genes from supplementary tables. Genes are given as human symbols even where the study used another organism, and not in the table's order.

Genes (67): CXCL8 PSMB9 IL12B IL1R1 IL15RA XAF1 IL15 PTX3 CXCL11 APOL3 NAMPT APOL6 EDN1 IL12A IL23A IL6 TNFSF10 CCL3 IGFBP4 CD80 INHBA CCR7 IDO1 IRF1 FCGR1A BIRC3 OASL IL7R IRF7 IL2RA APOL2 SLC7A5 VCAN FCGR2A APOL1 FCGR3A FCGR2B CCL2 CCL15 TLR4 PDGFA IL1B AK3 SLC31A2 SPHK1 IL1A OAS2 HESX1 CCL5 CHI3L2 SLC2A6 TNF CD86 CCL19 PFKP ATF3 CXCL9 PLA1A HSD11B1 PSMA2 CCL20 CXCL10 GADD45G TLR2 BCL2A1 FAS SLCO5A1
Column: pone.0043339.s007.xlsx-Table_S1-Table_S1_Cell-specific_gene_signatures_used_for_GSEA_analysis
Caption: **Table S1**  Cell-specific gene signatures used for GSEA analysis. (XLSX)  Click here for additional data file

Genes (57): TPST2 CXCR4 CLEC4F IL10 CCL13 CERK SLC4A7 LIPA MSR1 CCL18 SELENOP TGFB1 IGF1 CTSS CD14 SLCO2B1 CCL16 FN1 CA2 RETNLB SLC38A6 MMP9 IL1R2 TLR5 CD209 HS3ST1 HEXB STAB1 ADK TGFBR2 P2RY14 CD163 FCER2 CTSC CCR2 HNMT F13A1 MS4A6A ALOX15 P2RY13 GAS7 CLEC7A HS3ST2 CCL23 HRH1 CD302 CCL22 IL1RN FGL2 LPAR6 CCL17 EGR2 ARG1 LTA4H CHN2 CCL24 MAF
Column: pone.0043339.s007.xlsx-Table_S1-Unnamed_1
Caption: **Table S1**  Cell-specific gene signatures used for GSEA analysis. (XLSX)  Click here for additional data file

Genes (75): DYNC1H1 F12 NFAM1 ZFHX4 TNNI2 PAG1 ARHGAP26 HHAT PPARG CEBPD FBXL3 IL22RA2 RGS2 KIF1B TTC7A ETS2 MRPL33 SGSM3 CLEC12B MSR1 PLK3 SCNN1A REEP3 PDE7B UVRAG RETN DOCK4 PTGS2 TRPS1 SLC40A1 CAP1 GCNT2 LRP1 STOML3 SOCS3 SRPK2 CXCL1 ATG3 THOC1 PLOD1 ADAMDEC1 CDH23 PIGB HPGD ZIC3 ZFYVE9 RBMS1 HECW2 HSPB1 IL1RAP MBP SGIP1 P2RY12 ENTPD3 SMPDL3B RAF1 GRM1 XKR5 ACE IRAK3 CSF1R GALM DDX6 ITGB5 P2RY6 ITGA4 PIP4K2A GM2A TENM4 ATOX1 ZBTB16 ADAM8 F10 NFKBIZ KCND1
Column: pone.0043339.s007.xlsx-Table_S1-Unnamed_2
Caption: **Table S1**  Cell-specific gene signatures used for GSEA analysis. (XLSX)  Click here for additional data file

Genes (138): MS4A4A WDR1 HLA-DMA SART3 COL3A1 ZNF709 EIF1AY SRPX2 CHMP1B H4C8 SAMSN1 OR8D2 ERBB3 ITGB6 MMP12 GLYATL1 PLAC8 FANCD2 HOXD1 RAB20 C1QB KRTAP9-3 BOK FLG2 HLA-DQA2 GIMAP2 ADAMDEC1 HACD1 CLEC7A SACK1C LMBRD1 BCL2A1 IL18 NPL CHD9 CLEC2B CYP19A1 PATJ KLHL6 SEC24D PCNP FKBP15 TOP2A IFI44L GLYAT CD163 CPA6 PLN FCER1G OTUD7B NCF2 DAZ2 HOXD8 TMLHE SERPINA1 MSR1 GUCA1C CASP1 GPR82 ADH1C AGXT HLA-DOA TAGAP FYB1 PCLAF EPSTI1 VCAM1 TNFAIP8 ZNF789 CXCL10 MYO3B NSUN4 TFEC OR4F21 POU4F1 ZDHHC21 MUC7 PPP2R5C CXCL8 MS4A7 PSMD6 SSX2 DCDC1 LEPR DST RPS4Y1 PNLIPRP3 ST7 MAML2 UCP2 UTS2 LYZ TNFSF13B CXCL11 PIK3AP1 RGS1 ACP3 YBX3 SLAMF7 SSX3 COL1A1 ITGB3 SERPINB2 OAS2 NR1H4 MAF SGO1 CERS5 ADAMTSL4 SCML4 EVI2B LILRA2 KNL1 CSTA IQCF3 CTSS TREML4 AHI1 NLGN4Y USP36 KIF14 CLEC2D RBL1 POF1B PTGS1 ZNF479 GBP1 CLDN18 IFNL2 SCIN DPH6 POU2F2 TLR7 USP15 BTN3A2 TRIM5 CYP2A13 DDX19A
Column: pone.0043339.s007.xlsx-Table_S1-Unnamed_3
Caption: **Table S1**  Cell-specific gene signatures used for GSEA analysis. (XLSX)  Click here for additional data file

Genes (74): OLFML2B PROCA1 WIPI1 PROK2 CLDN1 CCNI SCP2 PTGS1 PARP4 MSRB2 TIAM2 AFF2 RPS6KC1 ENPP2 PPM1A INHBA BMPR1A PNPLA8 ABCA13 ABCC5 STXBP5 RNF19B HACD2 CYBB KRT86 DENND2A LIMS1 CTNNBIP1 PLEKHG1 HAL SYNE1 TBC1D8 LCT EDNRA RP2 CES3 LMTK1 SCAMP1 TIMP2 SOX13 RNF141 RAB3D ALDH2 CPNE3 PRG3 DCUN1D3 NAP1L2 GLRX ASB7 NCAM1 G6PD CDADC1 CRTAC1 FBXO10 DMPK PNPLA1 LDHC MTMR6 PDPN NDUFV3 LYVE1 WDR1 TUBA8 HAS2 ANKRD22 RAB20 APH1B MDH1 NRP1 ACVRL1 NIN RAB23 PSME4 ORM1
Column: pone.0043339.s007.xlsx-Table_S1-Unnamed_4
Caption: **Table S1**  Cell-specific gene signatures used for GSEA analysis. (XLSX)  Click here for additional data file

Genes (52): CLEC4D AEBP2 TRAF6 RBM10 TGFBR3 PAFAH1B1 CD247 BBS4 IL17RB S100A9 MAP4K4 RYR3 NEK7 MYO9A HSPA1A ZSWIM6 CYP2S1 SDCBP2 IL1B CTTN CDC27 PDLIM4 MBNL2 LCN2 BTG1 SSBP3 ARHGEF11 ANXA11 MAF IDH2 ARHGAP29 TESC NRP1 UGT1A9 SIRPB1 PTPRF HDC FGR ZBTB16 DGKZ IFITM1 STK24 ADGRL3 EPHA5 CD4 CCND1 TRIM36 BRI3 EPS15 NXPE3 ANKHD1 RNF43
Column: pone.0043339.s007.xlsx-Table_S1-Unnamed_5
Caption: **Table S1**  Cell-specific gene signatures used for GSEA analysis. (XLSX)  Click here for additional data file

Genes (9): RAB39B GSDME PRDM5 GJA1 IL4 CAPSL DUS4L FOXP3 ACOT4
Column: pone.0043339.s007.xlsx-Table_S1-Unnamed_6
Caption: **Table S1**  Cell-specific gene signatures used for GSEA analysis. (XLSX)  Click here for additional data file

Genes (37): COL23A1 ZFP14 ACTN2 MCOLN1 SLC6A19 SIPA1L2 HLA-DMA TEX9 AGL PDE7A AKT3 POLM GLS BAIAP3 B4GALNT1 CD7 MYO1F PRSS12 ART1 H2AZ2 RCN3 DEPDC1B GCSAM TLR3 TNFAIP1 PLCG1 GGT1 SLA2 FCGRT LIMK1 YIPF3 CXXC5 EPSTI1 BPTF CCR9 ZNF260 KCNJ8
Column: pone.0043339.s007.xlsx-Table_S1-Unnamed_7
Caption: **Table S1**  Cell-specific gene signatures used for GSEA analysis. (XLSX)  Click here for additional data file

Genes (50): TUFM CLNS1A OSGIN2 DKC1 PMM1 LRRC41 ZBTB32 PXMP2 TNFSF14 ALKBH7 CDCA8 ATP1A2 NOL11 BANF1 UBFD1 BAG2 PDIA3 SOAT2 DCPS DYNC2I2 IFT88 PLEK SLC5A6 EIF4A1 GINS2 CPSF2 TSPAN4 GADD45G AHCYL1 MCM8 TRAF4 EXOSC4 FDPS AAMP ARHGDIG PPP5C SMYD1 XBP1 TFPI RAD54B METTL1 PDCD1 XCL1 TMEM97 CCL3 FASTK UMPS SPC24 EIF3C ATF6
Column: pone.0043339.s007.xlsx-Table_S1-Unnamed_8
Caption: **Table S1**  Cell-specific gene signatures used for GSEA analysis. (XLSX)  Click here for additional data file

Genes (27): TMIE DZIP1 ITK CXCR6 AMPD1 TRAT1 CD5 SPSB1 CRIPTO GABRR2 DDX3Y CNGA1 CD6 ST8SIA1 TNFRSF25 SLC16A5 BCL11B ADAM23 GPR83 TIPE1 SIT1 NSG2 EIF2S3 IL7R MTMR7 KLK8 DAPL1
Column: pone.0043339.s007.xlsx-Table_S1-Unnamed_9
Caption: **Table S1**  Cell-specific gene signatures used for GSEA analysis. (XLSX)  Click here for additional data file

Genes (62): ZNF35 CHL1 KLRC3 TNFSF13 CLIP4 SERPINB1 PLEKHA5 TAFA3 CUEDC1 CDH22 PRF1 RASL12 CMYA5 AHNAK RAPH1 CDK14 C1QL3 LRRC8C AOAH TSHZ3 NCALD TRAF1 UGCG TADA1 KLRK1 IMMP1L FASLG FHL2 PPM1J SMARCD3 ELOVL6 KLHL30 ID2 DIXDC1 OLFM1 PHACTR3 CMKLR1 DMRTA1 IGSF5 YPEL1 TXK PDGFB CHN2 KLRB1 SULF2 CMA1 GP1BB FRMD4B FBXL2 ARHGAP10 RPS4Y2 DCXR EDN3 ZDHHC20 KCNIP3 AKAP5 F2RL2 NCR1 TNFSF12 MGAT5 RET CPNE7
Column: pone.0043339.s007.xlsx-Table_S1-Unnamed_10
Caption: **Table S1**  Cell-specific gene signatures used for GSEA analysis. (XLSX)  Click here for additional data file

Genes (60): ICOSLG RAB30 CRIP3 ERO1B RAPGEF4 VPREB3 ELL3 CRISP3 PDZD2 EDARADD CCR6 BFSP2 SNX30 RFTN2 TSGA13 CR2 EBF1 DIRAS2 CDH17 LYNX1 CD180 FASTKD1 MYBPC2 KCNJ1 B3GNT8 AKAP12 IFT172 MICAL3 SRPK3 FCRLA AKAP5 MTSS1 SDC4 RGS13 TERB1 CYP39A1 MYL4 TOR3A SNX8 DPP7 TRIM35 CD79A NID1 AICDA IL5RA KLHL14 CD37 BCL11A NAP1L1 CD22 SFXN4 PIGR PHKA1 ADM COQ8A ST6GAL1 SCD CHD7 MYO1E EXOSC1
Column: pone.0043339.s007.xlsx-Table_S1-Unnamed_11
Caption: **Table S1**  Cell-specific gene signatures used for GSEA analysis. (XLSX)  Click here for additional data file

Genes (248): CAVIN2 NHERF2 SLC16A9 EFNA1 TOX3 PITX2 GKAP1 NFAT5 ROBO4 CMTM3 CCDC120 TTPA GLIS2 HOXA2 ABCA5 RYK MMP2 MED14 SLC23A2 HEY1 ZNF711 FZD3 TM4SF1 JAG2 TCF3 FAM135A MYO10 CAV2 PON3 NETO2 GULP1 CHAD FGFR3 ZFP64 NIBAN2 SERPINF1 PRDM16 FBXL17 IQSEC2 PEX13 MAGED1 TEK BPNT2 GSPT2 CX3CL1 ADGRA3 ANXA4 PWWP3B ZSCAN18 TRIM16 TCEAL1 AFAP1L1 PSMA8 BMP2 PVR PTOV1 MORC4 TAC1 KRT18 TTC19 ID4 VLDLR YES1 FKBP1B LRCH2 ENO2 CACNB2 TC2N FOXA3 GUCY1B1 CADPS2 MN1 HBEGF MPDZ CALML4 GLRX3 ZBTB21 MDFI FZD4 COL1A2 CPNE8 SHROOM4 CD34 CLDN12 FHL1 ENG HLF MAGI1 OCIAD2 VAT1 SLC2A10 MEIS1 HSD17B11 GJA1 NDN HMGA2 PLCB4 RNF208 TCF12 MPL SYTL4 HOXB5 TMEM178A RPP30 TLE2 CSTF2T NICN1 CTF1 ADGRG2 GRB10 CRISPLD1 P2RY14 CABLES1 MYCN PALLD SHROOM3 FKBP9 TMEM176A USP53 DCSTAMP BTBD3 FGF11 F11R GPRASP2 CTTNBP2NL RILP TMEM98 LARGE1 ZC3H12C ZDBF2 GSTA4 RAB38 ASB4 INHA EPB41L5 CCDC122 TLE1 RANBP2 MYO5C SLC22A3 HOXA10 SLC35D1 CA9 EPB41L3 GNAI1 GATA2 RNF180 ESR1 SULT1A1 ALDOC CA3 MYCT1 PKIA PHLDB1 FGD5 TRPC6 SLC6A15 GUCY1A1 DPYS PGR ENAH DMD YPEL2 AK3 PEG3 MSRB3 TIMP3 NRXN1 TEAD2 CDS1 NDRG4 PTPN14 FADS2 WWC2 RFXANK TSLP NR4A2 TMTC2 SRC ELK4 SLC16A12 GSTM1 MPP7 DLC1 RHOBTB1 PDK4 FZD6 NAP1L3 NPR2 EPB41L4B DOCK1 SFRP1 COL4A1 RAI14 SLC18A2 COL4A2 SPRED1 ADGRL2 PER3 TRIM6 GHR STOX2 VNN1 LTBP3 PLXDC2 VDR TRIM47 CASP12 FSTL1 NBEA B3GALNT1 WWTR1 DSG2 MTF2 PKP2 NUDT11 ADAM22 BGN SHANK3 CCDC60 JAM2 PCGF5 ESAM CILK1 SCMH1 RIPK4 ZCCHC12 RBP1 TBC1D9 PRKG1 ALDH1L1 RAI2 EMP1 SERPINB8 RIPPLY3 GALNT3 DUSP3 ACVR2A SMARCA1 CTTNBP2 CAVIN1 GNB4 PDE8A PPP1R11 MMRN1 KRT8 TTC8 RHOBTB3
Column: pone.0043339.s007.xlsx-Table_S1-Unnamed_12
Caption: **Table S1**  Cell-specific gene signatures used for GSEA analysis. (XLSX)  Click here for additional data file

Genes (214): CLN8 MICALL2 DNAJA4 HIPK2 GATA1 CENPI PPM1L DMTN LMNA PC EPOR CCNB1 E2F2 WNK1 PNMA1 NRIP3 SGO1 CENPE RUNDC3A ESCO2 CENPU STAB2 SPECC1 HSPBAP1 ABCG4 PI4K2B STXBP4 GRTP1 ENPP3 DIAPH3 BTN1A1 ADAM33 SSX2IP ARL4A SOX6 NAALADL1 REEP6 MICAL3 ARHGEF12 MXD3 WDR62 PLPP1 SLC25A38 ACHE MASTL ATP5IF1 BSG SH2D4A KCTD14 AOC3 PPIB AMD1 TTK NMNAT3 TOM1L1 MGST3 TAOK1 IFRD2 GFAP CPEB3 UBE2L6 RSAD2 CENPA CPOX UROS CIT COX6B2 PKD1L1 ATP8A1 RBM44 CDKL1 RNGTT TSPAN33 SLC30A10 KLF1 TMEM107 ESPL1 MAP4K5 PFKFB1 SLC25A10 USP46 MYBL2 PIF1 SAMD14 SPIRE1 SLC2A4 WFDC3 UBE2O NAGPA TPX2 EPB41 RUNX1T1 ENDOD1 SH3TC2 SMAP1 EXT1 ZRANB3 GSTT1 CCDC18 NCOA7 CACNA1G NARF SOWAHA NXPE2 USP49 NTN4 CENPN GALNT10 H2AC25 AP1G1 PPP1R16B UBLCP1 RAB3IL1 CACHD1 SLC22A4 TRIM23 NCAPG PTDSS2 ATP6V0A1 HEBP1 CNTN3 SNCA DUSP8 BMP2K ABCB10 TIPIN RIBC1 SKP2 NMRAL1 RAD51C CNNM2 DNTTIP1 CXCL12 TUBB1 TXNRD2 PABPC1 FOXO3 FRYL INHBC H2AC8 CENPP ACP1 PCYT1A GDPD1 PCYT1B SAMD11 TNK1 IGFBP5 CYP4B1 CCHCR1 SLC11A2 PDIA2 H3C1 AGTR1 CLCN7 ASPH OGFRL1 PPIH BBS10 NEK2 ATP1B2 MFHAS1 ICAM4 PEX12 TM7SF3 CNTD1 SLC38A5 ARIH2 ZNF341 CDC25C SLC67A2 PKLR UBE2F RHOF FANCG CDCA2 PAQR9 ANK1 SLC43A1 PIR SLC16A10 RGS12 ACKR1 SGK3 NAPRT VEGFD PLK1 CCNF EFNB3 FAHD1 GAREM1 BTRC ADD2 EPDR1 CD59 SLC16A1 RMND5A GALNS NUP133 SPHK1 TRIM2 TSPAN8 SPAG5 PROKR1 CLGN LPIN2 XPO7 DCUN1D1 PSMF1 EIF2AK1 TYMS COL5A1 NEIL3 FOXM1
Column: pone.0043339.s007.xlsx-Table_S1-Unnamed_13
Caption: **Table S1**  Cell-specific gene signatures used for GSEA analysis. (XLSX)  Click here for additional data file

Paper: PMC3425586
